Gene lists read by software from the paper's tables and supplementary files (Rummagene). Names were converted to human gene symbols, whatever the organism studied; row order is not kept.

Genes (439): BPGM, VNN1, CLTRN, PLAUR, ANTXR2, PRR16, ABCA10, IKBKE, RUNX3, ENHO, NID2, SYT16, VTN, LOXL1, B4GALNT2, TMEM200A, FLT1, PIM1, TMEM132A, SEMA3D, CLIP2, CYP4B1, KIRREL3, CORO2B, RASSF10, TBC1D32, TM4SF1, CFAP263, FZD7, MYO7B, ALPK1, RFTN1, AKAP5, ABCD1, CEP19, CLMB, TMEM154, AFAP1, EVI2B, FGFBP1, GAS7, NMU, SLC16A14, ATG9B, ASB9, CTSC, BHLHE40, ROBO4, IGDCC3, SLC28A1, MAPK15, FLG, STAT5A, ITGAV, LGALS1, NR4A2, FAM78A, ASB2, PPP2R3A, ZNF439, SAMD3, GRIP2, NRG1, NFKBIZ, SEMA5B, FGD3, MME, PSG1, GPR143, SNED1, EDN1, ZNF91, GJB4, ZNF569, GCNT4, RGS11, NYNRIN, SCARA3, SIRPB1, IRAK2, STAT6, DIO2, TNNC1, ANKK1, RP1L1, KLK10, SLC25A37, RASSF6, ADAM19, SIK1, FRK, SLC1A3, SAMD4A, PSTPIP2, IL1R2, ZFP36L2, LRATD1, DUOX2, SAXO5, SFTA2, TRPV6, MAGED1, CCL20, MGARP, ART4, PCDHGA4, GNG7, MMP28, PLEKHF1, ALDH1A3, AFAP1L2, LDHA, CNKSR3, COL22A1, MXRA5, IRF2BPL, THBS2, RASSF4, HDAC9, SORCS2, CIMAP1B, SLC1A6, ZSWIM4, MMP9, TRPC4, ZNF100, COXFA4L3, RAB36, FBXO43, DUSP10, TRPV4, GPRC5C, EXOC3L4, EREG, KLK8, EMP1, LIMD2, NFATC1, GSPT2, FAH, SUSD5, CFAP300, RIGI, GIPC3, PTPRM, S100A3, TENM3, SAA1, ELF4, DNAI4, TMEM171, RAB39B, FZD4, SH3GL3, GREB1, RAC2, KIAA0319, POU5F1, PROSER2, ATP6V1B1, ZNF879, LPCAT2, LIPG, TBX18, C1QTNF1, IER5, IGFL1, RELB, GPR37, SLC40A1, DEPP1, LOXL4, TBX3, RAB42, CSF1, CDO1, UCN2, PAK3, ZC3H12A, RIBC2, MPZL2, TYMP, PTPRS, GFI1, CACNA1H, SHISAL1, PLOD2, FEZ1, CXCL6, TNF, ETS1, ST8SIA4, CYGB, ALDOC, GYG2, C14orf132, CCDC30, PPP2R2B, EFHD1, SP8, SLC7A11, IL32, GNA15, LTA, TSNAXIP1, GASK1B, SYT14, IL2RB, SLC37A2, ANK2, CCDC80, OASL, ANKLE1, KLK6, ELK3, MFAP5, CSGALNACT1, SLC28A3, LRG1, ERRFI1, BNIPL, COCH, ARHGEF40, PPP1R9A, TNFSF15, HRH1, NEURL1, VEGFC, FRMD6, PODXL, FST, HERC5, STOM, CTSB, GRIP1, DENND2A, CXCL10, GPRC5B, ANKRD37, FLI1, EGR3, PLCE1, TET1, ALPK3, KLF15, PLA2G2F, CCDC68, LY6K, MAP2, ZNF483, INHBA, CDC42EP5, TPPP3, SCEL, ENPP1, PKIB, PDZK1IP1, ARSG, ACE2, BNC1, PSG9, EFHD2, NLRP3, ALCAM, TNIP1, NOTUM, GRAMD2A, SLC43A2, OXTR, EHF, OAS1, FN1, CD44, GRB10, PTPRB, BLNK, HR, PLEK2, ERP27, TNFRSF11B, PSAPL1, RAI14, DOCK10, TNS3, RSAD2, HES2, GLDC, VEPH1, GGT5, RARRES1, TTYH1, CYP27C1, SCN5A, DOK3, DLL4, GFPT2, TDRD5, G0S2, MYCL, SLCO4A1, PGBD5, IDO1, CARMIL2, PLEKHG4B, MC3R, ANXA6, UPK2, MMP2, NDRG1, CASTOR2, IL18R1, GPCPD1, FOXO6, ARHGAP31, SERPINA3, ANO2, CH25H, PNPO, CSF2, SYTL4, PCDHB2, GAREM1, GPX3, CXCL1, LHFPL4, TMCC3, ISG15, PCDHB3, EFNB2, TNFAIP3, CEMIP, AUTS2, RRAGD, HIPK2, ZNF433, INTU, PAX8, MEOX1, NKAIN4, KRT86, CR2, ITGA2, CD74, COL16A1, RNASE7, ANKRD33B, AVPR1A, NFE2L3, TPBG, ZNF528, MSX1, HCAR3, ZNF132, SIRPB2, DPYSL5, ID2, SLC13A5, IFI44, LYN, TCAF2, CPNE5, TRIM47, TSPAN2, TPD52L1, GATA6, ATP7B, IFTAP, SGK1, IL1B, KRT83, SERPINA1, DUSP9, KLF4, AKAP6, AIM2, KDR, ENG, GBP2, TIAM2, ALDH1L1, SOCS3, CAPS2, COX6B2, IL6, PLAT, CRPPA, PIK3AP1, IL33R, HSD17B2, TNFRSF19, UNC5B, IFIT3, TNFRSF21, UPK3B, PCDHGA2, VIPR1, SAA2, SLC9A4, RHOU, SERPINE1, RAMP1, CMPK2, ALX4, RHOB, EPHB6, ABCC2, COL5A2, F2RL1, GPR17, TMEM139, NPR1, GDNF, S100A2, CLCNKB, STON2, IFIT1, ITGA5, FGF2, CEACAM1, ODAPH, ANKRD10, TMEM64, ACSL5, NFKBIA, SYT13, SPTLC3, TBKBP1, IRF6, DYNC2H1, COLGALT2, GOLGA7B, ADRA1B, HES1, SEMA3A, GNE, ALOX5, FLG2, BDKRB2, SLIT3
Column: PHY2-11-e15700-s001.xlsx-Table_S2_DEGs_cutoff-Unnamed_1
Caption: ≥1.5 or ≤−1.5, an adjusted p‐value ≤0.01, and a basemean >30 (Figure 4b, Table **S2**)  Table S2  Click here for additional data file

Paper: PMC10238858
